Paper: PMC10945846
Gene lists read by software from the paper's tables and supplementary files (Rummagene). Names were converted to human gene symbols, whatever the organism studied; row order is not kept.

Column: pnas.2309841121.sd01.xlsx-Data-Gene_symbol
Genes (1842): AAK1, AAMP, ABHD5, ABTB1, ABTB2, ABTB3, ACE, ACE2, ACR, ACY1, ADAM10, ADAM11, ADAM12, ADAM15, ADAM17, ADAM18, ADAM19, ADAM2, ADAM20, ADAM21, ADAM22, ADAM23, ADAM28, ADAM29, ADAM30, ADAM32, ADAM33, ADAM7, ADAM8, ADAM9, ADAMDEC1, ADAMTS1, ADAMTS10, ADAMTS12, ADAMTS13, ADAMTS14, ADAMTS15, ADAMTS16, ADAMTS17, ADAMTS18, ADAMTS19, ADAMTS2, ADAMTS20, ADAMTS3, ADAMTS4, ADAMTS5, ADAMTS6, ADAMTS7, ADAMTS8, ADAMTS9, ADAMTSL1, ADRM1, AEBP1, AFG3L2, AGFG1, AGTPBP1, AGTR1, AGTR2, AHSA1, AIRE, AKAP10, AKTIP, ALG13, AMFR, AMN1, ANAPC1, ANAPC10, ANAPC11, ANAPC13, ANAPC2, ANAPC4, ANAPC5, ANAPC7, ANKHD1, ANKIB1, ANKRD13A, ANKRD13B, ANKRD13D, ANKRD9, ANPEP, ANXA3, ANXA6, ANXA9, AOPEP, AP2B1, AP3B1, APAF1, APEH, APH1B, APP, AREL1, ARF1, ARF3, ARF4, ARF5, ARF6, ARFGAP1, ARFGAP3, ARHGEF18, ARIH1, ARIH2, ARK2C, ARL1, ARMC5, ARPC1A, ASB1, ASB10, ASB11, ASB12, ASB13, ASB14, ASB15, ASB16, ASB17, ASB18, ASB2, ASB4, ASB5, ASB6, ASB7, ASB8, ASB9, ASCC2, ASPRV1, ASPSCR1, ATF6, ATG12, ATG5, ATG7, ATP6V1B1, ATP6V1B2, ATP9B, ATXN3, ATXN7, ATXN7L1, ATXN7L2, AUP1, AZU1, BABAM2, BACE1, BACE2, BACH1, BACH2, BAG1, BAG2, BAG3, BAG4, BAG5, BAG6, BAHD1, BAP1, BARD1, BAZ1A, BAZ2B, BCL6, BCL6B, BCR, BDKRB1, BDKRB2, BECN1, BFAR, BIRC2, BIRC3, BIRC6, BIRC7, BLID, BLMH, BLOC1S1, BLZF1, BMI1, BMP1, BMP2K, BNIP1, BRAP, BRCC3, BRPF1, BRSK1, BRSK2, BTBD1, BTBD10, BTBD16, BTBD17, BTBD2, BTBD3, BTBD6, BTBD7, BTBD8, BTBD9, BTRC, BUB3, C1R, C1RL, C1S, C2, CACUL1, CALCOCO1, CALCOCO2, CAND1, CAND2, CAPN1, CAPN11, CAPN13, CAPN15, CAPN2, CAPN3, CAPN5, CAPN6, CAPN7, CAPN9, CAPNS1, CARD18, CASP1, CASP10, CASP14, CASP2, CASP3, CASP4, CASP5, CASP6, CASP7, CASP8, CASP9, CAV1, CAV3, CBLL1, CBLL2, CBX4, CCDC121, CCDC50, CCDC93, CCIN, CCL20, CCNB1IP1, CCNF, CCS, CCT2, CCT6B, CD82, CDC16, CDC23, CDC26, CDC34, CDC42, CDCA3, CELA1, CELA2A, CELA2B, CELA3A, CEP120, CEP55, CFB, CFD, CFI, CFLAR, CGRRF1, CHD3, CHD5, CHFR, CIAO1, CISH, CLC, CLINT1, CLPP, CLPX, CMA1, CNDP1, CNDP2, COG2, COG3, COG4, COG5, COP1, COPB2, COPG1, COPS5, COPS6, COPZ2, CORIN, CORO7, CPA1, CPA2, CPA3, CPA4, CPA5, CPA6, CPB1, CPB2, CPD, CPE, CPLX2, CPM, CPN1, CPO, CPQ, CPVL, CPXM1, CPXM2, CPZ, CR1, CR2, CRBN, CRYAA, CRYAB, CSNK1E, CTRB1, CTRC, CTRL, CTSA, CTSB, CTSD, CTSE, CTSF, CTSG, CTSH, CTSK, CTSL, CTSO, CTSS, CTSV, CTSW, CTU1, CUEDC1, CUEDC2, CUL1, CUL2, CUL3, CUL4A, CUL4B, CUL5, CUL7, CUL9, CXXC1, CYLD, DAB1, DAB2, DAW1, DAXX, DCAF10, DCAF11, DCAF12, DCAF13, DCAF4, DCAF5, DCAF6, DCAF7, DCAF8, DCST1, DCUN1D1, DCUN1D2, DCUN1D3, DCUN1D4, DCUN1D5, DDB1, DDB2, DDI1, DDI2, DEF8, DENND2B, DHH, DISC1, DLL1, DMRT3, DMRTA1, DNAAF10, DNAI3, DNAJA1, DNAJA2, DNAJA4, DNAJB11, DNAJB12, DNAJB13, DNAJB14, DNAJB2, DNAJB4, DNAJB5, DNAJB6, DNAJB7, DNAJB8, DNAJB9, DNAJC1, DNAJC10, DNAJC12, DNAJC13, DNAJC14, DNAJC16, DNAJC17, DNAJC18, DNAJC21, DNAJC3, DNAJC4, DNAJC5, DNAJC5B, DNAJC6, DNAJC7, DNAJC8, DNAJC9, DNM1, DNM3, DNPEP, DPEP1, DPEP2, DPEP3, DPF1, DPF2, DPF3, DPH7, DPP10, DPP3, DPP4, DPP6, DPP7, DPP8, DPP9, DTX1, DTX2, DTX3, DTX3L, DTX4, ECE1, ECE2, ECEL1, EED, EID2, EIPR1, ELANE, ELOA, ELOB, ELOC, EML5, ENC1, ENPEP, ERAP1, ERAP2, ERCC5, ERCC8, ERRFI1, ESYT1, EXOC1, EXOC3, F10, F11, F12, F2, F7, F9, FAAP20, FAF1, FAF2, FAN1, FANCL, FAP, FBH1, FBXL12, FBXL13, FBXL14, FBXL15, FBXL16, FBXL17, FBXL18, FBXL19, FBXL2, FBXL20, FBXL22, FBXL3, FBXL4, FBXL5, FBXL6, FBXL7, FBXL8, FBXO10, FBXO11, FBXO15, FBXO16, FBXO17, FBXO2, FBXO21, FBXO22, FBXO24, FBXO25, FBXO27, FBXO28, FBXO3, FBXO30, FBXO31, FBXO32, FBXO33, FBXO34, FBXO36, FBXO38, FBXO39, FBXO4, FBXO40, FBXO41, FBXO42, FBXO43, FBXO44, FBXO45, FBXO46, FBXO47, FBXO48, FBXO6, FBXO7, FBXO8, FBXO9, FBXW10, FBXW10B, FBXW11, FBXW12, FBXW2, FBXW4, FBXW5, FBXW7, FBXW8, FBXW9, FEM1B, FGFR1, FNBP1L, FOLH1, FSCN1, FSD1L, FURIN, FUT2, FZR1, G2E3, GABARAP, GABARAPL2, GAK, GAN, GBF1, GGH, GGT1, GGT5, GGT7, GGTLC2, GMCL1, GNB1, GNB2, GNB3, GOLPH3, GOSR1, GOSR2, GRB2, GRWD1, GSE1, GTF2H2, GTF3C2, GZF1, GZMA, GZMB, GZMH, GZMK, HABP2, HACE1, HDAC5, HDAC6, HECTD1, HECTD3, HECTD4, HECW1, HECW2, HERC1, HERC2, HERC3, HERC4, HERC5, HERC6, HERPUD1, HERPUD2, HGF, HGFAC, HIC1, HIC2, HLTF, HM13, HP, HPN, HPR, HPS6, HR, HRC, HSBP1, HSF1, HSF2, HSF2BP, HSF4, HSP90AA1, HSP90AB1, HSP90B1, HSPA12B, HSPA14, HSPA1A, HSPA1B, HSPA1L, HSPA2, HSPA4, HSPA4L, HSPA6, HSPA8, HSPB2, HSPB3, HSPB6, HSPB7, HSPB8, HSPB9, HSPBAP1, HSPE1, HSPH1, HTRA1, HTRA2, HTRA3, HUWE1, HYPK, IBTK, IDE, IHH, IKBKB, IMMP2L, IMPACT, IQUB, IRF2BP1, IRF2BPL, IRF9, ISG15, ISL1, ITCH, ITGA1, ITGA11, ITGA2, ITGA2B, ITGA3, ITGA4, ITGA5, ITGA6, ITGA7, ITGA9, ITGB1, ITGB3, ITGB4, ITGB5, ITGB6, ITGB7, ITGB8, IVNS1ABP, JADE1, JADE2, JADE3, JOSD1, JOSD2, KAT6A, KATNB1, KBTBD11, KBTBD12, KBTBD2, KBTBD3, KBTBD4, KBTBD6, KBTBD7, KBTBD8, KCMF1, KCNA1, KCNA10, KCNA2, KCNA3, KCNA4, KCNA5, KCNA6, KCNA7, KCNB1, KCNB2, KCNC1, KCNC2, KCNC3, KCNC4, KCND1, KCND2, KCND3, KCNF1, KCNG1, KCNG2, KCNG4, KCNRG, KCNS1, KCNS2, KCNS3, KCNV1, KCNV2, KCTD1, KCTD10, KCTD11, KCTD12, KCTD13, KCTD14, KCTD15, KCTD16, KCTD17, KCTD18, KCTD2, KCTD20, KCTD21, KCTD3, KCTD4, KCTD5, KCTD6, KCTD7, KCTD8, KCTD9, KDM1B, KDM2A, KDM2B, KDM5B, KDM5C, KDM5D, KDM7A, KEAP1, KEL, KIF16B, KIF3B, KLHL1, KLHL10, KLHL11, KLHL12, KLHL13, KLHL14, KLHL15, KLHL17, KLHL18, KLHL2, KLHL20, KLHL21, KLHL22, KLHL23, KLHL24, KLHL25, KLHL26, KLHL27, KLHL28, KLHL3, KLHL30, KLHL31, KLHL32, KLHL34, KLHL35, KLHL36, KLHL38, KLHL4, KLHL40, KLHL41, KLHL42, KLHL5, KLHL6, KLHL7, KLHL8, KLHL9, KLK1, KLK10, KLK11, KLK12, KLK13, KLK14, KLK15, KLK2, KLK4, KLK5, KLK6, KLK7, KLK8, KLK9, KLKB1, KMT2B, KMT2C, KRTAP5-9, KYNU, LAMP2, LAP3, LATS1, LATS2, LCK, LDLRAP1, LEPR, LGALS1, LGALS12, LGALS13, LGALS2, LGALS3, LGALS3BP, LGALS4, LGALS7B, LGALS8, LGALS9, LGMN, LGR6, LIMK1, LIMK2, LITAF, LMLN, LMO7, LMTK3, LMX1B, LNPEP, LNX1, LNX2, LONP1, LONP2, LONRF1, LONRF2, LONRF3, LPA, LRP12, LRR1, LRRC41, LRSAM1, LRWD1, LTF, LTN1, LVRN, LYST, LZTR1, M6PR, MAEA, MALT1, MAP1B, MAP1LC3A, MAP1LC3B, MAP1LC3C, MAP3K1, MAP4K4, MAPK14, MAPKAPK2, MARCHF1, MARCHF10, MARCHF11, MARCHF2, MARCHF3, MARCHF5, MARCHF6, MARCHF7, MARCHF8, MARCHF9, MARK1, MARK2, MARK3, MARK4, MASP1, MASP2, MBTPS1, MBTPS2, MDM2, MDM4, MED20, MED8, MEFV, MEP1A, MEP1B, METAP1, METAP1D, METAP2, MFGE8, MGA, MGRN1, MIB1, MIB2, MICAL1, MID1, MID2, MIDN, MINDY1, MINDY2, MINDY3, MINDY4, MIPEP, MKI67, MKRN1, MKRN2, MKRN3, MLLT10, MLLT6, MLST8, MME, MMEL1, MMP1, MMP10, MMP11, MMP12, MMP13, MMP14, MMP15, MMP16, MMP17, MMP19, MMP2, MMP20, MMP21, MMP24, MMP25, MMP26, MMP27, MMP28, MMP3, MMP7, MMP8, MMP9, MNAT1, MOCS3, MON1A, MON2, MPND, MSL2, MST1, MTF2, MTMR8, MTOR, MUL1, MVB12B, MYCBP2, MYLIP, MYNN, MYO5B, MYO6, N4BP2, NAALAD2, NAALADL1, NAALADL2, NACC1, NACC2, NAE1, NAPB, NAPSA, NCCRP1, NEIL3, NEURL1, NEURL2, NFATC2IP, NHLRC1, NIPBL, NLE1, NLN, NLRC5, NOAZFP, NOSIP, NPC1, NPEPL1, NPEPPS, NPLOC4, NRDC, NSD3, NSF, NSFL1C, NSMCE1, NSMCE2, NUB1, NUP43, OASL, OBI1, ODF2, OIT3, OMA1, OPTN, OSBP, OSBPL10, OSBPL1A, OSGEP, OSGEPL1, OSTM1, OTUB1, OTUB2, OTUD3, OTUD4, OTUD6A, OTUD6B, OTUD7A, OTUD7B, OVCH1, PAAF1, PAFAH1B1, PAK1, PAK2, PAMR1, PAPPA, PAPPA2, PARD3, PARP11, PATZ1, PCGF2, PCGF3, PCGF5, PCGF6, PCMTD1, PCMTD2, PCSK1, PCSK2, PCSK4, PCSK5, PCSK6, PCSK7, PCSK9, PDC, PDIA3, PDLIM5, PDZRN3, PDZRN4, PEDS1, PELI1, PELI2, PELI3, PEPD, PEX10, PEX12, PEX2, PEX7, PFDN1, PFDN2, PGA5, PGC, PGPEP1, PHEX, PHF10, PHF11, PHF12, PHF13, PHF14, PHF19, PHF2, PHF20, PHF20L1, PHF21A, PHF21B, PHF23, PHF3, PHF5A, PHF6, PHF7, PHF8, PHIP, PHRF1, PI4KB, PIAS1, PIAS2, PIAS3, PIAS4, PIGK, PIK3C2A, PIK3C2G, PIK3CB, PIK3CD, PIK3CG, PIK3R1, PIK3R3, PIK3R4, PIKFYVE, PIP4K2B, PIP4K2C, PIP4P2, PIP5K1C, PIP5KL1, PITRM1, PJA1, PJA2, PLAT, PLAU, PLG, PLGLB2, PM20D1, PMEL, PML, PMM1, PMM2, PMPCB, POC1A, POC1B, POLH, POLI, POLK, PPIL2, PPP2R5C, PRADC1, PRC1, PRCP, PREB, PREP, PRICKLE1, PRICKLE2, PRICKLE3, PRICKLE4, PRKN, PROC, PROZ, PRSS1, PRSS12, PRSS16, PRSS21, PRSS22, PRSS23, PRSS27, PRSS33, PRSS35, PRSS36, PRSS38, PRSS48, PRSS50, PRSS58, PRSS8, PRTN3, PSMA5, PSMA8, PSMB10, PSMB6, PSMB8, PSMB9, PSMC4, PSMD13, PSMD2, PSMD4, PSMD5, PSMD9, PSME1, PSME2, PSME3, PSME4, PSMF1, PSMG1, PSMG2, PSMG3, PTPN1, PTPN11, RAB10, RAB11A, RAB11B, RAB13, RAB14, RAB17, RAB18, RAB1A, RAB1B, RAB20, RAB21, RAB22A, RAB23, RAB25, RAB26, RAB27A, RAB27B, RAB28, RAB29, RAB2A, RAB2B, RAB30, RAB31, RAB32, RAB33A, RAB33B, RAB35, RAB36, RAB38, RAB3A, RAB3B, RAB3C, RAB3D, RAB40AL, RAB4A, RAB4B, RAB5A, RAB5B, RAB5C, RAB6A, RAB6B, RAB6C, RAB7A, RAB8A, RAB8B, RAB9A, RAB9B, RABIF, RAC1, RAD18, RAD23A, RAD23B, RAG1, RALA, RALBP1, RANBP2, RAPSN, RBBP4, RBBP5, RBBP6, RBBP7, RBCK1, RBP3, RC3H2, RCBTB1, RCBTB2, RCE1, RCHY1, RELN, REN, REV1, RFC1, RFFL, RFPL1, RFPL2, RFPL3, RFPL4A, RFPL4AL1, RFPL4B, RFWD3, RHBDD3, RHBDL1, RHBDL2, RHBDL3, RHOA, RHOBTB1, RHOBTB2, RHOBTB3, RIMS1, RING1, RLIM, RMND5A, RMND5B, RNF10, RNF103, RNF11, RNF111, RNF112, RNF113A, RNF113B, RNF114, RNF115, RNF121, RNF122, RNF123, RNF125, RNF126, RNF128, RNF13, RNF130, RNF133, RNF135, RNF138, RNF139, RNF14, RNF141, RNF144A, RNF144B, RNF145, RNF146, RNF148, RNF149, RNF150, RNF151, RNF152, RNF157, RNF166, RNF167, RNF168, RNF169, RNF17, RNF170, RNF175, RNF180, RNF181, RNF182, RNF183, RNF185, RNF186, RNF19A, RNF19B, RNF2, RNF20, RNF207, RNF208, RNF212, RNF213, RNF214, RNF215, RNF216, RNF217, RNF220, RNF222, RNF24, RNF25, RNF31, RNF32, RNF34, RNF38, RNF39, RNF4, RNF40, RNF41, RNF43, RNF44, RNF5, RNF6, RNF7, RNF8, RNFT1, RNFT2, RNPEP, RNPEPL1, ROCK1, RPH3AL, RSF1, RSPRY1, RTEL1, RUBCNL, RWDD1, RWDD2A, RWDD2B, RWDD3, RWDD4, RYBP, S100A3, S100A6, S100B, S100P, SACM1L, SACS, SAE1, SALL1, SALL2, SALL3, SCAMP1, SCAMP2, SCAMP3, SCARB2, SCEL, SCPEP1, SCRN1, SCRN2, SCYL2, SDCBP, SEC14L1, SEC14L2, SEC14L3, SEC24A, SEC62, SEC63, SEH1L, SENP1, SENP2, SENP3, SENP5, SENP6, SENP7, SENP8, SERPINA1, SERPINA3, SERPINB12, SERPINB2, SERPIND1, SERPINE1, SERPINF1, SERPINH1, SH3GL2, SH3RF1, SH3RF3, SHH, SHKBP1, SHPRH, SIAH1, SIAH2, SIK1, SIK2, SIK3, SIL1, SKP1, SKP2, SLC35E3, SLC9A6, SLTM, SLX4, SMARCAD1, SMURF1, SMURF2, SNAP29, SNRK, SNX21, SNX5, SNX9, SOCS1, SOCS2, SOCS3, SOCS4, SOCS5, SOCS6, SOCS7, SORL1, SORT1, SOS1, SPAG16, SPATS2, SPATS2L, SPCS1, SPCS3, SPDYE3, SPG7, SPOP, SPOPL, SPPL2A, SPPL2B, SPPL2C, SPPL3, SPRTN, SPSB1, SPSB2, SPSB3, SPSB4, SRC, SSR3, ST14, STAMBP, STAMBPL1, STON2, STRN4, STUB1, STX18, STX1A, STX2, STX3, STX5, STXBP1, STXBP5, SUGT1, SUMO1, SUMO2, SUMO3, SUMO4, SYT1, SYTL3, SYVN1, TAB2, TAB3, TANK, TAOK2, TASP1, TBC1D10C, TBCB, TBCE, TBCEL, TBKBP1, TBL1X, TBL1XR1, TBL1Y, TBL3, TCHP, TCP1, TDP2, TFR2, TGFBRAP1, THAP3, THNSL2, THOP1, TINAG, TINAGL1, TLE1, TLE2, TLE3, TLK1, TLL1, TLL2, TMED1, TMED10, TMED8, TMED9, TMPRSS11A, TMPRSS11D, TMPRSS11E, TMPRSS13, TMPRSS15, TMPRSS2, TMPRSS3, TMPRSS4, TMPRSS5, TMPRSS9, TMUB1, TMUB2, TNFAIP1, TNFAIP3, TNFRSF10B, TNFRSF25, TNIK, TNIP1, TNIP2, TNIP3, TNK2, TOM1, TOR1A, TP53RK, TPP1, TPP2, TPSD1, TRAF3, TRAF3IP2, TRAF4, TRAF5, TRAF6, TRAF7, TRAIP, TRHDE, TRIL, TRIM10, TRIM11, TRIM13, TRIM14, TRIM15, TRIM17, TRIM2, TRIM21, TRIM22, TRIM23, TRIM24, TRIM26, TRIM27, TRIM28, TRIM29, TRIM3, TRIM31, TRIM32, TRIM33, TRIM35, TRIM37, TRIM38, TRIM39, TRIM4, TRIM40, TRIM41, TRIM43, TRIM43B, TRIM44, TRIM45, TRIM46, TRIM47, TRIM48, TRIM49, TRIM49B, TRIM49C, TRIM5, TRIM50, TRIM51, TRIM51G, TRIM52, TRIM54, TRIM55, TRIM56, TRIM58, TRIM59, TRIM6, TRIM6-TRIM34, TRIM60, TRIM61, TRIM62, TRIM63, TRIM64, TRIM64B, TRIM64C, TRIM65, TRIM67, TRIM68, TRIM69, TRIM71, TRIM72, TRIM73, TRIM74, TRIM75, TRIM77, TRIM8, TRIM9, TRIML1, TRIP12, TSPAN17, TTC3, TULP4, TYRP1, TYSND1, UBA1, UBA2, UBA3, UBA5, UBA6, UBA7, UBAC1, UBAC2, UBALD1, UBALD2, UBAP2, UBAP2L, UBASH3A, UBASH3B, UBD, UBE2A, UBE2B, UBE2C, UBE2D1, UBE2D2, UBE2D3, UBE2D4, UBE2E2, UBE2E3, UBE2F, UBE2G1, UBE2G2, UBE2H, UBE2I, UBE2J1, UBE2J2, UBE2K, UBE2L3, UBE2L6, UBE2M, UBE2N, UBE2NL, UBE2O, UBE2Q1, UBE2Q2, UBE2QL1, UBE2R2, UBE2S, UBE2T, UBE2U, UBE2V1, UBE2W, UBE2Z, UBE3A, UBE3B, UBE3C, UBE3D, UBE4A, UBE4B, UBFD1, UBL4A, UBL4B, UBL7, UBLCP1, UBOX5, UBQLN1, UBQLN2, UBQLN3, UBQLN4, UBQLNL, UBR1, UBR2, UBR3, UBR4, UBR7, UBTD1, UBTD2, UBXN10, UBXN11, UBXN2A, UBXN2B, UBXN4, UBXN6, UBXN8, UCHL1, UCHL3, UCHL5, UCK2, UEVLD, UFC1, UFD1, UFSP1, UFSP2, UHRF1, UHRF2, UIMC1, ULK2, UNKL, UQCRC1, UQCRC2, USO1, USP1, USP10, USP11, USP12, USP13, USP14, USP15, USP16, USP17L2, USP18, USP19, USP2, USP20, USP21, USP22, USP24, USP25, USP26, USP27X, USP28, USP29, USP3, USP30, USP31, USP32, USP33, USP34, USP35, USP36, USP37, USP38, USP4, USP40, USP42, USP43, USP44, USP45, USP46, USP47, USP48, USP49, USP5, USP50, USP51, USP53, USP54, USP6, USP7, USP9X, USP9Y, VAMP1, VAV1, VAV2, VAV3, VCPIP1, VHL, VPS13A, VPS25, VPS29, VPS36, VPS4B, VPS72, VTA1, WDHD1, WDR12, WDR17, WDR18, WDR24, WDR26, WDR33, WDR37, WDR41, WDR47, WDR48, WDR49, WDR5, WDR53, WDR59, WDR5B, WDR6, WDR76, WDR77, WDR82, WDR83, WDR86, WDR88, WDR89, WDR90, WDSUB1, WDTC1, WRNIP1, WSB1, WSB2, WWP1, WWP2, XIAP, XPA, XPNPEP1, XPNPEP2, XPNPEP3, YAF2, YKT6, YME1L1, YOD1, ZBTB1, ZBTB10, ZBTB11, ZBTB12, ZBTB14, ZBTB16, ZBTB17, ZBTB18, ZBTB2, ZBTB20, ZBTB21, ZBTB22, ZBTB24, ZBTB25, ZBTB26, ZBTB3, ZBTB32, ZBTB33, ZBTB35, ZBTB37, ZBTB38, ZBTB39, ZBTB4, ZBTB40, ZBTB41, ZBTB42, ZBTB43, ZBTB44, ZBTB45, ZBTB46, ZBTB47, ZBTB48, ZBTB49, ZBTB5, ZBTB6, ZBTB7A, ZBTB7B, ZBTB7C, ZBTB8A, ZBTB9, ZC2HC1A, ZC3HC1, ZEB2, ZFAND2A, ZFAND2B, ZFAND3, ZFAND4, ZFAND5, ZFAND6, ZFPL1, ZFYVE19, ZMIZ1, ZMPSTE24, ZMYND11, ZMYND8, ZNF182, ZNF185, ZNF547, ZNF592, ZNF648, ZNF784, ZNF821, ZNRF1, ZNRF2, ZNRF3, ZNRF4, ZRANB1, ZRANB3, ZSWIM2, ZUP1
